Source: Rummagene, which extracts columns of genes from supplementary tables. Genes are given as human symbols even where the study used another organism, and not in the table's order.

Genes (19): GPANK1, F5, F2, CLIC1, F9, PRB3, BAG6, F3, WHR1, F11, C6orf47, ARHGEF15, ELSPBP1, ATP5PF, F10, F12, MSH5, F7, F8
Column: NIHMS553838-supplement-3.xlsx-Sheet1-Unnamed_24
Caption: 1 M betaine if necessary. All primers used for these amplifications are listed in **Supplementary Table 8**

Genes (9): VEGFA, EMX1, CACNA2D2, MAX, SLIT1, MFAP1, IGDCC3, TPCN2, HCN1
Column: NIHMS553838-supplement-1.docx-0-Gene
Caption: reasoned that shorter gRNAs might be more sensitive to mismatches and thus more specific (**Supplementary Fig. 1**)

Paper: PMC3988262
